Paper: PMC8751032
Gene lists read by software from the paper's tables and supplementary files (Rummagene). Names were converted to human gene symbols, whatever the organism studied; row order is not kept.

Column: 12938_2022_976_MOESM1_ESM.xlsx-test_vs_control-Unnamed_17
Caption: (Table 5). More information could be found in the additional file (see Additional file **1**)  Additional file 1. Predicted regulation of 100 pairs of lncRNA–mRNA
Genes (54): AKT1 BID BMP4 BMP7 CCND1 CCND2 CTNND1 DDR2 DSP EGFR ENAH EPB41L5 ERBB3 ESRP1 ETS1 FAM3C FGFR2 GSK3B HDAC3 IGF2 IL6 ITGA6 ITGB1 KLF8 LATS2 LRRFIP2 MCM5 MCM6 MT1B MT1E MT1F MT1M NOTCH1 NOTCH2 NUMB PAK1 PCBP1 PDGFA PTBP1 RALGPS2 RBFOX2 RUVBL1 SLK SMAD2 SMARCA2 SNAI1 TJP1 TP73 TRIM33 VEGFA VIM WNT11 WNT6 WNT7A

Column: 12938_2022_Article_976.nxml--Gene_name
Caption: functions of the lncRNAs. Five pairs of predicted lncRNA–mRNA were listed as examples (Table **5**)  Predicted regulation of genes by lncRNAsCCND2DDR2ENAHMT1BPDGFA
Genes (16): ACAN COL3A1 ETS1 GNG11 IGF1 ITGB1 MCM3 OPN1LW POSTN S100A4 SNAI1 SPARC TGFB3 VIM WDR5 WNT2B

Column: 12938_2022_Article_976.nxml--mRNA_symbol
Caption: functions of the lncRNAs. Five pairs of predicted lncRNA–mRNA were listed as examples (Table **5**)  Predicted regulation of genes by lncRNAsCCND2DDR2ENAHMT1BPDGFA
Genes (5): CCND2 DDR2 ENAH MT1B PDGFA
